Source: Rummagene, which extracts columns of genes from supplementary tables. Genes are given as human symbols even where the study used another organism, and not in the table's order.

Genes (26): ADAMTSL4, AKR7L, ARAP2, AS3MT, CCDC61, CFLAR, DNAJB4, ENC1, GAPDHS, GEMIN8, GNB3, GRPEL2, INO80, KCNK5, LDB1, MED10, MEST, MYO19, OR4X1, RGL2, SLC44A2, TBP, TBPL1, TMEM161B, TRIM59, ZG16B
Column: v1.xml-Table_1-Gene_name; Table2.xlsx-unt_vs_5-Gene_Name

Genes (76): ADAMTSL4, ANKRD27, ANO3, ARAP2, ARL3, AS3MT, ASB15, ATP2B2, ATXN7L3B, B4GAT1, BAZ1A, CARNMT1, CCDC61, CDC42SE2, CFL2, CLDN7, CNPY4, COA4, CPNE1, CPNE2, DNAJC30, DOLPP1, EIF2AK3, ELP6, EXOSC5, GAPDHS, GEMIN8, GNB3, GNPNAT1, GRPEL2, HSPA8, ICOSLG, IFRD2, LDB1, MEAF6, MED10, MED15, MRPS12, MYH6, MYO19, NECTIN1, NEK4, NOB1, NRAS, OR4X1, OSCP1, PCK1, PDK1, PITPNC1, POLR2E, RGL2, RGS18, ROGDI, RPLP0, RRN3, S100A10, SENP8, SERPINB3, SFXN4, SH3BGRL2, SLC44A2, SNX15, SPPL2A, SPTB, STARD5, TBPL1, TEAD3, TGFBR2, TMEM134, TMEM161B, TOMM5, TRIM59, TTL, TUBB8, VAMP3, VPS72
Column: v1.xml-Table_2-Gene_name; Table2.xlsx-unt_vs_50-Gene_Name

Paper: PMC13649504
